Paper: PMC12965952
Source: Rummagene, which extracts columns of genes from supplementary tables. Genes are given as human symbols even where the study used another organism, and not in the table's order.

Column: 12672_2026_4580_MOESM3_ESM.xlsx-GSE26712-Gene_symbol
Genes (1880): AADAC ABAT ABCA8 ABCD3 ABCD4 ABHD11 ABI1 ABLIM1 ACAA2 ACACB ACOT13 ACOT9 ACP3 ACSL1 ACSL3 ACTA2 ACTB ACTG2 ACTN1 ACTN4 ADAM10 ADAM9 ADAMTS3 ADAP1 ADCY9 ADD3 ADGRG1 ADGRG6 ADH1B ADH1C ADH5 ADIRF ADISSP ADO ADRA2A ADRM1 AFF1 AGA AGGF1 AGL AGPAT1 AGPAT2 AGRN AGTR1 AHCY AHDC1 AHNAK AKAP11 AKAP12 AKAP17A AKAP7 AKAP8L AKAP9 AKT1 AKT3 ALAD ALDH1A1 ALDH1A3 ALDH2 ALDH3A2 ALDH6A1 ALDH9A1 ALG13 ALG5 AMIGO2 AMMECR1 ANGEL2 ANK3 ANKMY2 ANKRA2 ANKRD10 ANKRD12 ANKRD36B ANOS1 ANP32A ANP32B ANXA3 ANXA4 ANXA5 AOX1 APOC1 APOE APPBP2 APPL1 AQP9 ARAP2 ARF5 ARF6 ARFGEF1 ARFIP1 ARFIP2 ARHGAP44 ARHGAP6 ARHGDIA ARHGEF10 ARHGEF3 ARID1A ARID4B ARID5B ARL3 ARL6IP5 ARL8B ARMC8 ARMCX1 ARMCX3 ARNT2 ARPC3 ARPC4 ARRB2 ASAH1 ASCL1 ASF1A ASF1B ASH2L ASL ASNSD1 ASPH ASRGL1 ASS1 ATF1 ATF7IP2 ATG14 ATG5 ATM ATMIN ATN1 ATP10D ATP11B ATP13A3 ATP1B1 ATP2A2 ATP2B1 ATP2C1 ATP5F1E ATP5MC3 ATP5ME ATP5MG ATP5PD ATP6AP1 ATP6V0B ATP6V0C ATP6V1A ATP6V1B1 ATP6V1D ATP7A ATP7B ATP8A1 ATP9A ATP9B ATRX ATXN1 ATXN7 AURKA AURKAIP1 B3GAT3 BACE2 BACH1 BACH2 BAG6 BAMBI BANF1 BBLN BBOX1 BCAM BCAR3 BCAT1 BCHE BCL11A BCL2 BCL2L13 BCLAF1 BDH2 BECN1 BEX4 BGN BICC1 BIK BIRC5 BLOC1S1 BLTP1 BLTP3B BLVRA BMP2 BMP4 BMP7 BNC1 BNC2 BNIP3 BNIP3L BPTF BRD1 BRD2 BRD8 BSG BSPRY BTAF1 BTBD2 BTF3 BTG3 BUB1B BUD23 BZW2 C11orf58 C14orf132 C19orf53 C1RL C1S C2CD5 C2orf68 C3 C3AR1 C4BPA C5orf15 C6orf120 C7 CA12 CAB39 CACNB2 CADPS2 CALB2 CALD1 CALR CALU CAMSAP1 CAMSAP2 CAND2 CAP2 CAPG CAPN1 CAPN2 CAPN3 CAPNS1 CAPZB CARHSP1 CARMIL1 CASP1 CASP7 CAST CAV1 CAV2 CBLC CBS CBX1 CBX7 CCDC28A CCDC47 CCDC85B CCDC90B CCDC93 CCN1 CCNB1 CCNB2 CCNC CCND1 CCNE1 CCNG1 CCNG2 CCNT2 CCSER2 CCT2 CCT5 CD164 CD24 CD46 CD47 CD59 CD74 CDC14B CDC20 CDC27 CDC42BPA CDC42BPB CDC42EP3 CDCA8 CDH6 CDK1 CDK16 CDK19 CDK2AP2 CDKN1B CDKN2A CDKN3 CDS2 CDV3 CEBPB CEBPD CEBPG CELF2 CENPF CENPT CENPU CEP350 CEP55 CEP68 CERK CERT1 CETN3 CFD CFDP1 CFH CFI CFL1 CHCHD2 CHD8 CHD9 CHGB CHI3L1 CHIC2 CHMP1B CHMP2B CHMP5 CHN2 CHODL CHRDL1 CHST15 CHUK CIRBP CITED2 CIZ1 CKAP4 CKB CKS1B CKS2 CLDN10 CLDN15 CLDN3 CLDN4 CLDN7 CLEC4M CLIC5 CLK1 CLK4 CLPTM1 CMTM6 CNIH1 CNN3 CNOT2 CNOT3 COBL COBLL1 COL10A1 COL15A1 COL18A1 COL1A1 COL1A2 COL4A1 COL4A2 COL4A5 COL4A6 COL5A1 COL5A2 COL6A1 COL6A2 COL6A3 COL9A2 COLEC12 COMP COPE COPG1 COPS4 CORO1B COX15 COX20 COX5B COX6A1 COX6B1 COX6C COX7B COX7C COX8A CP CPB1 CPE CPVL CRABP1 CRABP2 CREB3L2 CREBBP CREBL2 CREBZF CRIP2 CRISPLD2 CRNKL1 CRTAC1 CRYBG3 CSGALNACT1 CSGALNACT2 CSNK1A1 CSNK2A2 CST3 CSTA CSTF2T CTBP2 CTDSPL CTNNAL1 CTNNB1 CTSA CTSD CTSL CUL3 CUL5 CUX1 CX3CR1 CXADR CXCL13 CXCL6 CXCR4 CYB5A CYBA CYC1 CYFIP1 CYP39A1 CYP3A5 DAAM1 DAPK1 DAZAP2 DBN1 DCAF11 DCAF15 DCAF6 DCLK1 DCN DCP2 DCTD DCUN1D4 DCXR DDA1 DDHD2 DDX17 DDX39A DDX50 DEFB1 DEK DENR DFFA DGCR2 DGKZ DHCR24 DHRS7 DHX15 DHX29 DIAPH2 DICER1 DIPK1A DIRAS3 DIXDC1 DLG1 DLG5 DLGAP5 DLK1 DMD DMXL1 DNAJA1 DNAJB1 DNAJB9 DNAJC15 DNAJC16 DNAJC8 DNASE2 DOCK4 DPP4 DPP8 DPY19L1 DPYD DPYS DPYSL2 DRAP1 DROSHA DSC3 DSE DST DTL DYNC2LI1 DYRK1A DZIP3 ECI2 ECM2 ECPAS ECT2 EDNRA EFEMP1 EFHC1 EFNB3 EHBP1 EID1 EIF1B EIF2S3 EIF3L EIF4B EIF4EBP1 EIF4G1 EIF5 EIF5A ELF3 ELOB ELOVL5 ELP1 EMC2 EML1 EMP1 EMX2 ENO1 ENTPD4 EP300 EPB41L3 EPB41L4B EPCAM EPCIP EPHB2 EPHX1 EPPK1 EPS15 EPS8 EPYC ERBB2 ERCC5 ERH ERI3 ERLIN1 ERLIN2 ESD ESRP1 ETFDH ETS2 EVI5 EXOSC4 EZR FAHD2A FAM107A FAM120A FAM13A FAM13B FAM171A1 FAM193B FAM89B FAM8A1 FANCI FANCL FAP FARSA FAS FASN FAT1 FAXDC2 FBXL5 FBXL6 FBXO3 FBXO38 FBXO9 FBXW11 FBXW2 FCGR3B FCN1 FEM1B FERMT2 FEZ2 FGF1 FGF13 FGF9 FHL1 FHL2 FIBP FKBP11 FKBP1B FKBP4 FKBP8 FLNA FLNC FLOT1 FLRT3 FNDC3A FOCAD FOLR1 FOSL2 FOXJ3 FOXM1 FOXN3 FOXO1 FOXO3 FRMD4B FRY FUBP1 FUBP3 FUT8 FXYD3 FYCO1 FYN FZD1 FZD10 FZD2 FZD7 G0S2 G6PD GAA GABARAPL1 GALC GALNT1 GALNT11 GALNT12 GALNT6 GANAB GAPDH GAR1 GARRE1 GAS1 GATA4 GATA6 GATM GBE1 GCA GCC2 GCNT1 GDE1 GDI1 GDI2 GET1 GFPT2 GFUS GGNBP2 GHITM GHR GINS1 GIPC2 GJA1 GLA GLB1L2 GLDC GLIPR1 GLS GLT8D1 GLUL GMFB GNAI1 GNAS GNB2 GNG11 GNPAT GOLGA8A GOLGA8N GOLM1 GOSR1 GPBP1L1 GPC4 GPI GPM6A GPM6B GPR137B GPRASP1 GPS1 GPX1 GPX4 GRAMD1C GRB10 GREB1 GREM1 GRHL2 GRINA GRSF1 GSAP GSDMD GSDME GSN GSPT2 GSTK1 GSTM3 GSTP1 GTF2H1 GUCY1B1 GULP1 H1-10 H1-2 H2AC8 H2AX H2AZ2 H2BC12 H2BC12L H2BC5 H2BC9 H6PD HACD1 HACD3 HADHB HAS1 HAT1 HBB HBD HDAC4 HDGF HEBP1 HECA HECTD4 HEG1 HERC1 HERC2 HERC5 HERPUD1 HGS HIBCH HIGD2A HJURP HLF HMGA1 HMGA2 HMGB1 HMGB3 HMGCR HMGN4 HMMR HNMT HNRNPA0 HNRNPA1 HNRNPA3 HNRNPC HNRNPD HNRNPDL HNRNPH3 HNRNPL HNRNPM HNRNPUL1 HOMER2 HOXC6 HOXD1 HOXD4 HP HPF1 HPSE HS2ST1 HS3ST1 HSD17B11 HSD17B2 HSD17B4 HSD17B6 HSDL2 HSF1 HSPA12A HSPA2 HSPB1 HSPD1 HSPG2 HTATSF1 HYOU1 IBTK ICE2 ID4 IDH2 IDUA IFFO1 IFI16 IFI27 IFI6 IFRD1 IFT25 IGBP1 IGFBP2 IGFBP4 IGFBP6 IGK IGLL5 IK IL13RA1 IL16 IL18 IL1R1 IL32 IL6ST IMPA1 INAVA ING3 INHBA INHBB INPP1 INPP5F INPPL1 INSIG2 INSR INTS3 IP6K2 IPO5 IQGAP1 IRF9 IRS1 IRS2 ISCA1 ISG15 ISL1 ISOC1 ISYNA1 ITGAM ITGAV ITGB4 ITM2A ITM2B ITPR2 ITSN2 IVNS1ABP JADE1 JAG2 JAK1 JPT1 JUN JUNB JUND JUP KANK1 KAT2B KATNA1 KBTBD11 KCNJ8 KDELR1 KDM2A KDM5B KDM6A KDR KHNYN KIDINS220 KIF13B KIF20A KIF2C KIF4A KIZ KLC1 KLC2 KLF10 KLF11 KLF2 KLF4 KLF6 KLF9 KLHDC3 KLHL2 KLK11 KLK6 KLK7 KLK8 KPNB1 KRIT1 KRR1 KRT14 KRT19 KRT23 KRT8 L1CAM LAMA4 LAMB1 LAMC1 LAMP1 LAMP3 LAMTOR2 LAMTOR3 LANCL1 LAPTM4B LCN2 LEPROTL1 LGALS1 LGALS2 LGALS3 LGALS3BP LGALS8 LHX2 LIMCH1 LIMK2 LIN7C LIPA LMBRD1 LOXL1 LOXL2 LPAR1 LPIN1 LRFN4 LRIG1 LRP5 LRRC1 LRRC15 LRRFIP1 LRRN2 LSM14A LSM2 LSM4 LSM7 LSM8 LSR LTBR LUC7L3 LXN LYPD1 LYVE1 LZTFL1 LZTS3 MACF1 MAD2L1 MAF MAGI2 MAL MAN1A1 MAN1C1 MAOA MAOB MAP2K2 MAP3K4 MAP3K5 MAP3K8 MAP4 MAP4K5 MAP7D1 MARCKS MARCKSL1 MARCO MARF1 MARK3 MAT2B MAX MAZ MBP MCAM MCFD2 MCL1 MCM10 MCM2 MCM3 MCM4 MCM7 MCTP2 MCUB MDC1 MDFIC MDK ME1 MECOM MED13 MED14 MED4 MEF2A MEF2C MEIS2 MEOX2 MET METTL3 MEX3D MFAP2 MFAP5 MFF MFSD1 MGAT4B MICA MICU2 MID1 MIF MIIP MIS12 MLF2 MLIP MMP1 MMP11 MMP12 MMP14 MMP2 MMP28 MMP7 MMP9 MMUT MNDA MORC3 MORF4L1 MOSPD2 MPDZ MPHOSPH6 MPZL2 MRPL12 MRPL13 MRPL2 MRPL4 MRPL42 MRPS12 MRPS14 MRPS31 MRTFB MSH6 MSRB2 MST1 MT1F MT1G MT1H MT1HL1 MT1X MTHFD2 MTO1 MTSS1 MTUS1 MUC1 MUC16 MXRA8 MYCBP2 MYH10 MYH9 MYL9 MYRF N4BP2L1 N4BP2L2 NAA10 NAA16 NACC2 NAMPT NANOG NAP1L2 NAP1L3 NAV3 NAXD NBEA NBR1 NCALD NCBP3 NCOA1 NCOA4 NDN NDNF NDUFA1 NDUFA5 NDUFA7 NDUFB11 NDUFB7 NDUFV2 NEBL NEFH NEK1 NEK2 NEK7 NEK9 NELL2 NES NEU1 NFE2L2 NFIB NFKBIA NFYB NGLY1 NHERF1 NIBAN1 NKX3-1 NLGN4X NME1 NME7 NOAZFP NOC3L NOL7 NOP10 NOP16 NOTCH2NLA NOTCH3 NOX4 NPEPPS NPR1 NPTN NPTX2 NPY1R NR0B1 NR1H2 NR2F1 NR2F2 NR2F6 NR3C1 NR3C2 NRCAM NRXN3 NSA2 NSD2 NSG1 NSMAF NT5DC2 NT5E NTAN1 NTS NUCB1 NUDT9 NUP62 NUSAP1 OARD1 OAT OAZ2 OBI1 ODC1 OGA OGDH OGN OGT OLFML1 OLFML2B OPA1 OSBPL1A OSBPL8 OSTM1 OVOL2 OXTR P4HB PAF1 PAFAH1B1 PAK2 PALMD PAM16 PAPOLG PAPSS2 PARD3 PARVA PATZ1 PAX8 PAXBP1 PBK PBX3 PCCA PCDH17 PCDH7 PCDH9 PCF11 PCLAF PCM1 PCMT1 PCOLCE PCOLCE2 PCSK5 PDCD5 PDCD6 PDE1A PDE8B PDGFC PDGFD PDGFRA PDGFRL PDIA4 PDLIM5 PDLIM7 PDPN PDZD2 PDZD8 PDZRN3 PEA15 PEBP1 PEG3 PER2 PER3 PEX11A PEX12 PFKP PFN1 PGD PGGHG PGLS PGRMC1 PGRMC2 PHACTR2 PHF3 PHKB PHLDA1 PHLPP2 PIAS1 PICALM PID1 PIEZO2 PIGK PIK3C3 PIK3R1 PIK3R4 PIKFYVE PIN4 PIP5K1A PIP5K1B PITPNC1 PJA2 PKD2 PKM PKN1 PKN2 PKP3 PKP4 PLA2G2A PLA2G4A PLAU PLCB1 PLCE1 PLCG2 PLCL2 PLD3 PLEC PLIN2 PLPBP PLPP1 PLPP2 PLPP3 PLSCR4 PLTP PLVAP PML PMP22 PNISR PNMA1 PNMA8A PNN PNRC2 PODXL POLR2I POLR2J POLR2K POR PPDPF PPFIA1 PPFIBP1 PPIB PPIF PPIP5K2 PPL PPM1B PPM1D PPP1CA PPP1CC PPP1R14B PPP1R3C PPP2R1B PPP2R5C PPP3CB PPP4C PPP5C PPWD1 PRAME PRC1 PRCC PRDM10 PREPL PRG4 PRKACB PRKAR1A PRKAR2A PRKAR2B PRKCA PRKCD PRKCI PRKCSH PRKD3 PRKDC PRMT1 PRNP PROCR PROS1 PRPF4 PRR15L PRRC2A PRRC2C PRSS2 PRSS21 PRSS8 PSAT1 PSD3 PSEN1 PSENEN PSIP1 PSMA2 PSMB1 PSMB2 PSMB3 PSMC6 PSMF1 PTCH1 PTGDR PTGER3 PTGER4 PTGIS PTH2R PTK7 PTP4A1 PTP4A2 PTP4A3 PTPN13 PTPN6 PTPRC PTPRE PTPRF PTPRO PTPRZ1 PTTG1 PUF60 PUM2 PURA PYCR3 PYGL QKI RAB11FIP2 RAB1A RAB21 RAB22A RAB25 RAB27A RAB31 RAB38 RAB5B RAB8A RABGAP1 RABGAP1L RACGAP1 RAD17 RAD21 RAD23A RADX RALA RALGAPA1 RALGDS RALY RAMP3 RAN RANBP2 RANBP6 RAP2B RAP2C RAPGEF2 RAPGEF6 RARRES1 RARRES2 RASA1 RB1 RBBP4 RBFOX2 RBL2 RBM12 RBM22 RBM25 RBM26 RBM39 RBM5 RBM6 RBPJ RBPMS RCBTB1 RCBTB2 RCHY1 RCN2 RCN3 RDH11 RDX RECK REEP1 REEP5 RETREG1 RETREG2 REV1 REV3L REXO2 RFC1 RFXANK RGCC RGL1 RGS1 RGS10 RGS16 RGS4 RHOB RHOC RHOQ RHOT1 RIN2 RIPOR2 RITA1 RNASE4 RNASEH2A RNF111 RNF128 RNF19B RNF38 RNF6 RNMT ROBO1 ROCK1 ROR1 RPA1 RPL15 RPL22 RPL31 RPL37A RPL8 RPN1 RPN2 RPS11 RPS6KA2 RPS7 RRAS2 RRBP1 RSL1D1 RSRC1 RSRP1 RTL8A RTN1 RTN4 RUBCN RUBCNL RUFY1 RUFY3 RUNX1T1 RWDD1 RWDD2A RXRA RXYLT1 RYBP RYR2 S100A1 S100A10 S100A11 S100A13 S100A2 S100A4 S100A6 S100PBP SACM1L SACS SAMD4A SAMM50 SAP18 SAR1A SARAF SART3 SAT1 SBF1 SCAMP1 SCAMP4 SCAND1 SCG5 SCGB1D2 SCGB2A1 SCP2 SCRIB SCTR SDAD1 SDC1 SDC2 SDC3 SDCBP SDF4 SDHC SEC11A SEC14L1 SEC22B SEC23A SEC24B SEC61G SEC63 SECISBP2 SEH1L SEL1L3 SELENBP1 SELENOP SELENOT SEMA3C SEMA5A SEMA6D SERINC1 SERINC5 SERPINB9 SERPINE1 SERPINF1 SERPINH1 SET SETX SF1 SF3A2 SF3B4 SFPQ SFRP1 SGCE SGCG SGMS1 SH3BGRL SH3BGRL3 SH3BP4 SH3BP5 SH3GL2 SH3GLB1 SHQ1 SHROOM2 SHTN1 SIDT2 SIGIRR SIK3 SINHCAF SIPA1L1 SIRPA SIRT1 SIVA1 SKIC3 SKIL SKP1 SLC16A1 SLC16A5 SLC25A1 SLC25A11 SLC25A36 SLC25A44 SLC27A3 SLC2A4RG SLC2A5 SLC30A1 SLC30A5 SLC31A2 SLC34A2 SLC35A1 SLC35G2 SLC39A4 SLC39A6 SLC39A8 SLC44A4 SLC46A3 SLC4A4 SLC52A2 SLC75A1 SLC7A8 SLCO3A1 SLITRK5 SLK SLPI SLTM SMAD2 SMARCA1 SMARCA2 SMARCA4 SMARCA5 SMARCB1 SMARCC1 SMARCD3 SMC1A SMC4 SMG7 SMIM7 SMTN SNAI2 SNAP23 SNCA SNCAIP SNRK SNRNP40 SNRPB SNRPE SNRPF SNX1 SNX3 SNX7 SOBP SOCS5 SON SORBS2 SORD SORT1 SOS2 SOX17 SOX4 SOX9 SPAG16 SPAG9 SPART SPAST SPATS2L SPG11 SPINT1 SPINT2 SPOCK1 SPOCK2 SPON1 SPP1 SPRY1 SPTAN1 SPTBN1 SQOR SRM SRP54 SRRM1 SRSF1 SRSF10 SRSF11 SRSF5 SRSF6 SRSF7 SSB SSPN SSR4 SST ST13 ST3GAL5 ST6GALNAC5 STAB1 STAG2 STAM STAR STAU1 STIP1 STK24 STK26 STRN4 STX12 STX2 STX7 STXBP1 STXBP2 SUB1 SUCLA2 SUCO SULF1 SUN1 SUPT7L SVEP1 SWAP70 SYNE1 SYNE2 SYNGR2 SYNJ1 SYNRG SYPL1 TACC1 TACC2 TACC3 TACSTD2 TAF7 TAGLN TAGLN2 TAOK3 TARDBP TASOR TASP1 TBC1D12 TBC1D2B TBC1D4 TBC1D9 TBP TCEAL2 TCEAL4 TCF21 TCF4 TCIM TDP2 TECR TERF1 TFAP2A TFPI TFPI2 TGFB1 TGFB2 TGFBR2 TGFBR3 TGIF2 TGM1 TGOLN2 THBD THBS1 THEMIS2 THOC2 THUMPD1 THY1 TIA1 TIAM1 TJP1 TJP2 TKT TLE4 TLK1 TLN1 TM2D3 TM7SF2 TMED10 TMED2 TMEM100 TMEM123 TMEM147 TMEM14A TMEM168 TMEM230 TMEM255A TMEM45A TMEM47 TMEM50A TMEM97 TMEM9B TMOD1 TMT1A TMX4 TNC TNFAIP2 TNFAIP8 TNFRSF10B TNFRSF12A TNKS TNNT1 TNPO1 TOB1 TOGARAM1 TOMM22 TOP2A TOP2B TOR1AIP1 TOR1AIP2 TOX4 TP53 TPBG TPD52 TPD52L1 TPI1 TPM1 TPM4 TPP1 TPX2 TRA2A TRAF4 TRAF5 TRAK2 TRAPPC11 TRIB2 TRIM13 TRIM14 TRIM2 TRIM27 TRIM28 TRIM68 TRIP13 TRMT1L TRO TRPC1 TSC1 TSC2 TSC22D2 TSN TSPAN13 TSPAN5 TSPAN8 TSPYL1 TSPYL4 TST TTBK2 TTC13 TTC27 TTC28 TTC33 TTC39A TTK TUBA1B TUBA1C TUBA4A TUBB TUBB3 TUBB4B TUBGCP3 TUSC3 TVP23B TWF1 TXN TXNDC15 TXNIP TYMP TYMS UAP1 UBA1 UBA3 UBAP2L UBE2A UBE2B UBE2C UBE2G1 UBE2H UBE2I UBE2J1 UBE2M UBE2N UBE2S UBE3A UBE4A UBL3 UBQLN2 UBR2 UBR5 UBR7 UCP2 UFL1 UFSP2 UGP2 UGT2B28 UNC119B UNC50 UPF3A UPK1B UPK3B UQCR10 UQCRB UQCRC2 UQCRQ UROD USF2 USO1 USP12 USP3 USP34 USP7 UTP18 UTP3 VAMP4 VCAN VDAC1 VEGFA VGLL1 VGLL3 VLDLR VPS13B VPS13C VPS26A VPS28 VPS4B VPS54 VSIG4 VTCN1 VWA1 VWA8 VWF WAPL WASF1 WASF3 WBP11 WBP2 WDFY3 WDR1 WDR11 WDR19 WDR37 WDR41 WDR44 WDR47 WFDC2 WLS WNT2B WNT4 WNT5A WSB1 WT1 WTAP WWP2 XPA YME1L1 YPEL5 YTHDC2 YTHDF3 YWHAE YWHAH YWHAQ YWHAZ ZBED5 ZBTB1 ZBTB18 ZBTB20 ZC3H3 ZCCHC10 ZCCHC24 ZCCHC8 ZDHHC13 ZDHHC17 ZEB1 ZFAND5 ZFAND6 ZFP36L1 ZFP36L2 ZFPM2 ZFTRAF1 ZFYVE16 ZKSCAN7 ZMYM2 ZNF106 ZNF112 ZNF175 ZNF226 ZNF23 ZNF266 ZNF302 ZNF329 ZNF350 ZNF395 ZNF430 ZNF432 ZNF45 ZNF451 ZNF573 ZNF593 ZNF83 ZWINT ZYX

Column: 12672_2026_4580_MOESM3_ESM.xlsx-GSE54388-Gene_symbol
Genes (1955): AADAC AADACL2 AASS ABCA6 ABCA8 ABCA9 ABCG2 ABHD11 ABHD16A ABHD17C ACAA2 ACAP2 ACOT7 ACOX2 ACP1 ACP3 ACTL6A ACTR2 ADAMTS18 ADAMTS3 ADCYAP1 ADGRD1 ADGRG1 ADH1B ADH1C ADK ADPRS ADRA2A AEBP2 AFF3 AFG3L2 AFTPH AGA AGMAT AGO2 AGTR1 AHCY AIF1 AIF1L AIFM1 AIRIM AK2 AKAP10 AKAP11 AKAP19 AKR1C1 AKT3 ALAD ALAS2 ALDH1A1 ALDH1A3 ALDH3B2 ALG10 ALG13 ALKAL2 ALKBH2 ALYREF AMDHD1 AMIGO2 ANG ANGPTL1 ANGPTL2 ANKH ANKRD29 ANKRD65 ANLN ANO4 ANO5 ANP32E ANTXR2 ANXA1 ANXA5 AOX1 AP1S2 APH1B APOLD1 AQP1 AQP9 ARF1 ARF6 ARG2 ARGLU1 ARHGAP18 ARHGAP23 ARHGAP25 ARHGAP44 ARHGAP6 ARHGEF7 ARK2C ARL4C ARL5B ARL6IP6 ARMC8 ARMCX1 ARMCX4 ARPC5L ARRDC1 ARRDC4 ARX AS3MT ASAH1 ASAP2 ASF1B ASPM ASRGL1 ASS1 ASTN1 ASXL1 ATAD2 ATF7IP2 ATG101 ATL1 ATP10D ATP11A ATP23 ATP2A2 ATP5MC3 ATP5MK ATP6V0E2 ATP6V1B1 ATP6V1B2 ATP7B ATRNL1 ATXN1 ATXN3 AURKA AURKAIP1 AURKB AZIN1 B2M B3GALT2 B4GALT5 BACE2 BACH2 BAG5 BAIAP2L1 BAK1 BAMBI BARD1 BASP1 BAZ1A BBLN BBS12 BBS4 BCAR3 BCHE BCL11A BCL2L11 BCO2 BCOR BDH1 BDH2 BDKRB1 BEX1 BICC1 BICD1 BICDL1 BID BIK BIRC3 BIRC5 BMAL1 BMP2 BMP4 BMS1 BNC1 BNC2 BNIP2 BRIP1 BRIX1 BSPRY BST1 BTG3 BTRC BUB1 BUB1B BUD23 BZW2 C1QBP C1QTNF7 C1S C21orf91 C3orf52 C3orf70 C5orf22 C5orf34 C6orf132 C6orf62 C7 C8orf76 C8orf82 C8orf88 CA11 CAB39L CABLES2 CACNA2D1 CACNB2 CACNB3 CACYBP CADPS2 CALB2 CALCRL CALD1 CAMK2D CAMTA1 CANX CAPN13 CARD16 CARNS1 CASP1 CASP4 CASZ1 CAV1 CAV2 CAVIN3 CBLC CBLN2 CBLN4 CBS CBX2 CBX3 CBX7 CCAR1 CCBE1 CCDC28A CCDC34 CCDC6 CCDC68 CCDC69 CCDC80 CCDC88C CCHCR1 CCL28 CCNA2 CCNB1 CCNB2 CCND1 CCND2 CCNDBP1 CCNE2 CCNY CCT2 CCT5 CCT6A CD109 CD22 CD24 CD47 CDC14B CDC20 CDC23 CDC25A CDC25C CDC45 CDC6 CDC7 CDC73 CDCA2 CDCA3 CDCA5 CDCA7 CDCA8 CDH11 CDH6 CDK1 CDK16 CDK2AP1 CDKN3 CDON CDYL CEBPG CELF2 CELSR1 CELSR2 CENPE CENPF CENPH CENPI CENPK CENPL CENPN CENPU CEP55 CEP70 CERK CFAP20DC CFAP221 CFAP263 CFD CFH CFI CFL2 CFLAR CHAC2 CHCHD3 CHCHD7 CHD7 CHD9 CHEK1 CHGB CHKB CHMP4C CHN2 CHODL CHRDL1 CHTF18 CIRBP CITED2 CKS1B CKS2 CLASP1 CLDN10 CLDN11 CLDN15 CLDN3 CLDN4 CLDN7 CLEC2B CLEC4M CLIC3 CLINT1 CLMN CLMP CLN5 CLPTM1L CLPX CLSTN2 CMTM6 CMTM7 CMTM8 CMYA5 CNOT7 CNOT8 CNR1 CNRIP1 CNTN1 COL14A1 COL27A1 COL3A1 COL4A1 COL4A6 COLEC12 COLGALT2 COMMD2 COMMD7 COPB1 COQ4 CORO2A CORO2B COX20 COX5A COX5B COX6A1 COX6C COX7B CP CPE CPEB1 CPEB3 CPED1 CPQ CPSF3 CRABP2 CREBL2 CREBRF CRLS1 CRTAP CRYL1 CRYM CSE1L CSGALNACT1 CSNK2A1 CSPG5 CSTA CSTF3 CTBP2 CTCFL CTHRC1 CTNNA3 CTNNAL1 CTPS1 CTPS2 CTTN CTTNBP2NL CTXN3 CWC22 CXCR4 CXXC5 CYB561 CYB5B CYC1 CYCS CYP19A1 CYP2U1 CYP39A1 CYP3A5 CYS1 CYSTM1 DAB2 DAPK1 DBF4 DCAF13 DCAF17 DCAF8 DCDC2 DCLK1 DCLRE1B DCN DCTD DCUN1D1 DCUN1D4 DDR2 DDX17 DDX21 DDX50 DEFB1 DENND5B DEPDC1 DEPDC1B DEPTOR DERL1 DGAT1 DHCR24 DHCR7 DHFR DHRS7 DHTKD1 DIPK1A DIPK1B DIRAS3 DIXDC1 DKK3 DLAT DLG2 DLGAP1 DLGAP5 DLK1 DMD DNA2 DNAAF2 DNAH14 DNAI4 DNAJB11 DNAJB4 DNAJB9 DNAJC12 DNAJC18 DNAJC2 DNAJC21 DNAJC7 DNAJC9 DNMT1 DNPH1 DNTTIP2 DOCK11 DOCK4 DOCK5 DOK6 DPM3 DPP10 DPP4 DPY19L1 DPY30 DPYD DR1 DSCAML1 DSCC1 DSE DSN1 DSP DST DTL DTNA DTWD1 DYNC1I2 DYNLRB2 DYNLT2B DYRK2 DZIP3 E2F3 E2F7 E2F8 EBP ECE2 ECHDC2 ECM2 ECRG4 ECT2 EDN1 EDN3 EDNRB EFCAB11 EFEMP1 EFHC1 EFNB2 EFNB3 EHF EHHADH EIF1 EIF3B EIF3F EIF3M EIF4B EIF4G1 EIF5B EIF6 ELAVL2 ELF3 ELOVL6 ELP2 EMB EME1 EMILIN1 EMILIN2 EMP3 ENAH ENDOG ENO1 EOGT EPB41L1 EPB41L3 EPB41L5 EPB42 EPCAM EPCIP EPG5 EPHB6 EPHX4 EPPK1 ERBB3 ERCC6L ERGIC2 ERN1 ERO1A ESCO1 ESCO2 ESM1 ESPL1 ESRP1 ESYT2 ETF1 ETNK1 ETS2 ETV6 EWSR1 EXOSC3 EXOSC4 EXPH5 EYA2 EZH1 EZH2 EZR F11R FABP4 FAIM FAM117B FAM131A FAM133A FAM13C FAM171A1 FAM174B FAM181A FAM199X FAM20A FAM241A FAM91A1 FANCD2 FANCI FAS FAT4 FAXDC2 FBLN2 FBXL7 FBXO11 FBXO28 FBXO46 FBXO7 FBXO8 FCF1 FCMR FDPS FEN1 FERMT1 FGF1 FGF13 FGF18 FGF2 FGF9 FGFR1OP2 FHL1 FILIP1L FJX1 FKBP11 FKBP4 FKBP5 FLNC FLRT3 FLT1 FMN2 FOLR1 FOXK2 FOXL2 FOXM1 FOXN3 FOXP1 FOXP2 FOXQ1 FRAT2 FRY FUT1 FUT8 FXYD3 FYB2 FYRD1 FZD10 G0S2 GABARAPL1 GABPB2 GABRB1 GABRG1 GADL1 GALE GALK2 GALNT10 GALNT2 GALNT3 GALNT6 GALNT9 GAPDH GAS1 GAS2L3 GAS7 GASK1B GATA4 GATA5 GATM GCNT1 GEN1 GFM1 GFOD1 GFPT1 GFPT2 GFRA1 GFUS GGCT GGCX GGT6 GHR GIMAP2 GINS1 GINS2 GIPC2 GLDC GLDN GLIPR1 GLT8D2 GMNN GMPS GNAI1 GNAS GNB5 GNG11 GNG2 GNL2 GNPDA2 GNPNAT1 GOLM1 GOLM2 GPAT3 GPD2 GPM6A GPM6B GPR137B GPR137C GPR158 GPR160 GPR161 GPR27 GPRASP1 GPRC5B GPSM2 GPT2 GRAMD2A GRHL1 GRHL2 GRIK2 GRK5 GRPEL1 GRTP1 GSDMD GSDME GSK3B GSPT1 GSTM3 GSTP1 GTF2IRD1 GTPBP4 GUCY1A1 GUCY1B1 GYPC H1-2 H2AC25 H2AC8 H2AX H2AZ2 H2BC12L H2BC21 H2BC5 HACD1 HAS1 HAUS6 HBB HBD HCFC2 HDGF HEG1 HELLS HELQ HEPH HERC5 HGF HHIP HILPDA HIVEP3 HJURP HK1 HK2 HLF HMGA1 HMGB1 HMGB2 HMGB3 HMMR HMOX1 HNMT HNRNPA1 HNRNPAB HNRNPDL HOMER2 HOOK3 HOPX HOXA10 HOXA5 HOXB7 HOXC6 HOXD10 HOXD9 HPDL HPRT1 HPS3 HPSE HS3ST1 HS6ST1 HSD11B1 HSD17B2 HSDL2 HSP90AA1 HSPA12A HSPA4 HSPB3 HSPD1 HSPE1 HSPH1 HTRA1 ID3 IDH2 IDNK IFFO1 IFI27 IFNGR1 IFT70A IGF2BP2 IGFBP4 IGFBP5 IGFBP6 IGSF11 IKZF1 IL15 IL18 IL1RAP IL4I1 ILDR1 ILDR2 INAVA INHBB INMT INPPL1 INTS10 INTS6L INTU IQGAP3 IRAK1 IRAK3 IRF2BP2 IRF2BPL IRF6 IRX3 IRX5 ISG15 ISG20L2 IST1 ITCH ITGB8 ITLN1 ITM2A ITPR1 ITPR2 ITSN1 JADE3 JAG2 JAM3 JMY JPH1 JPT1 JUN KANSL1 KAT2B KATNAL1 KBTBD11 KCNA4 KCNB1 KCNJ2 KCNJ8 KCNK6 KCNS3 KCNT2 KCTD1 KCTD10 KCTD5 KDM7A KDR KIAA1217 KIAA1671 KIAA1958 KIF11 KIF13A KIF14 KIF15 KIF18A KIF18B KIF1A KIF20A KIF20B KIF22 KIF23 KIF2A KIF2C KIF4A KIF9 KITLG KLF2 KLF4 KLF5 KLF9 KLHDC1 KLHDC8A KLHL13 KLHL14 KLHL4 KLK6 KLK7 KLK8 KNDC1 KNL1 KNOP1 KNSTRN KPNA2 KRAS KRR1 KRT23 KRT7 KRTCAP3 L1CAM L3MBTL3 LACTB2 LAMA2 LAMA4 LAMC1 LAMP3 LAPTM4B LARP4 LARP4B LARP6 LARP7 LCLAT1 LGALS2 LGALS8 LGR6 LHFPL6 LHX2 LHX9 LIMA1 LIN7A LINS1 LIX1 LIX1L LLGL2 LMNB1 LMNB2 LOC100129098 LONRF2 LPAR1 LPAR3 LRFN5 LRIG1 LRP2 LRP8 LRRC41 LRRC4C LRRC8B LRRC8D LRRC8E LRRFIP1 LRRN4 LRRN4CL LRRTM1 LSAMP LSM4 LSM5 LUC7L3 LURAP1L LXN LY96 LYAR LYPD1 LYPD6B LYPLA1 LYPLAL1 LYRM9 LZTS3 MACC1 MACIR MAD2L1 MAF MAFK MAGEF1 MAGOHB MAL2 MAMDC2 MAMDC4 MAN1A1 MANEAL MANSC1 MAOA MAOB MAP1LC3B MAP3K13 MAP3K8 MAP4K4 MAP7D2 MAPRE2 MARVELD2 MARVELD3 MASTL MATR3 MBNL2 MBNL3 MBOAT2 MCC MCM10 MCM2 MCM3 MCM4 MCM5 MCM6 MCM7 MCOLN3 MCTP2 MCUR1 MDFIC ME1 MECOM MED6 MEDAG MEF2C MEGF6 MEIS2 MELK MEOX2 METRNL METTL21A METTL25 MFAP3L MFAP5 MFHAS1 MFN1 MFSD2A MGARP MGP MIA2 MICALL1 MIER1 MIS18A MITF MKI67 MKNK1 MLF2 MLXIP MMP24 MMP28 MMP7 MND1 MNDA MNS1 MOB1A MORC4 MPHOSPH8 MPLKIP MPP7 MPZL2 MPZL3 MREG MRGPRF MRO MRPL12 MRPL13 MRPL14 MRPL15 MRPL19 MRPL3 MRPL36 MRPL42 MRPL47 MRPS15 MRPS16 MRPS17 MRPS18A MRPS30 MRS2 MSH2 MSI2 MSRB2 MST1 MT1F MTF2 MTFR2 MTHFD1 MTHFD2 MTHFD2L MTPAP MTUS1 MTUS2 MTX2 MUC1 MUC16 MUC20 MYB MYCL MYO10 MYO6 MYRF MYZAP N4BP2L1 N4BP2L2 NAA15 NAA38 NAA50 NALF1 NANOG NAP1L2 NAP1L3 NAP1L5 NAPEPLD NASP NAV3 NBEA NBR1 NCAPG NCAPG2 NCAPH NCBP2 NCBP2AS2 NCKAP1 NDC1 NDC80 NDN NDNF NDUFB9 NDUFS6 NEDD1 NEFH NEFM NEGR1 NEIL3 NEK2 NEK5 NELL2 NETO2 NEURL1B NFASC NFE2L3 NFIA NFKBIZ NGEF NHERF1 NHLRC3 NHSL1 NIPBL NKX3-1 NLGN4X NOL4L NOLC1 NOP16 NOP58 NOTCH3 NOX4 NPM1 NPR2 NPTX1 NPY1R NR0B1 NR2F1 NR2F6 NR3C2 NRARP NRAS NRDC NRK NRTN NRXN3 NSD1 NSD2 NSUN2 NT5DC2 NT5E NTAN1 NTHL1 NUCKS1 NUDT15 NUDT19 NUF2 NUMB NUP210 NUP58 NUP88 NUSAP1 NXN NXPH2 NXT2 OCIAD2 OGA OGN OGT OIP5 OLFML1 OMD ORC6 OSBPL10 OSTM1 OVOL2 OXLD1 OXR1 OXTR P2RX7 P4HA2 P4HB PABPC3 PABPC5 PAICS PAIP1 PAK1IP1 PAK2 PALM3 PANK1 PAPOLA PAPSS2 PARM1 PARP8 PARPBP PARVA PATL1 PAX8 PBK PBX3 PCBP2 PCCA PCCB PCDH17 PCDH7 PCDH9 PCED1B PCLAF PCNA PCNX1 PCOLCE2 PCSK5 PDE10A PDE5A PDE7A PDE7B PDE8B PDE9A PDGFC PDGFD PDGFRA PDHA1 PDIA4 PDK3 PDK4 PDLIM3 PDLIM5 PDLIM7 PDP1 PDPN PDPR PDS5B PDSS1 PDZD2 PEA15 PEG3 PEX13 PEX5L PFDN4 PFKP PGK1 PGM5 PGR PHACTR2 PHACTR3 PHC2 PHC3 PHF20L1 PHLDB2 PHLPP2 PID1 PIEZO2 PIGW PIK3C2A PIK3C3 PIK3IP1 PIK3R3 PIMREG PIP4K2A PIP4P2 PIP5K1B PITPNC1 PKD2 PKDCC PKHD1L1 PKM PKP3 PLA2G2A PLA2G4A PLAG1 PLCE1 PLCG2 PLCL2 PLD1 PLEKHF2 PLEKHG3 PLEKHG4B PLEKHH2 PLK4 PLPP1 PLS1 PLXDC2 PLXNA4 PMEPA1 PMP22 PNO1 PNP PNPT1 POC1A PODN POLE2 POLI POLR2D POLR2H POLR2K POP7 POR POU2F3 PPBP PPFIA1 PPIA PPID PPIF PPIG PPM1E PPM1G PPM1K PPP1CB PPP1R12B PPP1R14B PPP1R16A PPP1R35 PPP1R3B PPP2R5C PPP4R2 PPP4R3B PPP6C PRC1 PRDM5 PRELID3B PREX2 PRG4 PRICKLE2 PRIM2 PRIMA1 PRKAR1A PRKAR2B PRKCD PRKCI PRKD1 PRKDC PRKG1 PRKX PROCR PROM2 PROS1 PRPF40A PRPF6 PRR11 PRR15 PRR9 PRRX1 PRSS2 PRSS21 PRSS35 PRXL2A PSAT1 PSD3 PSD4 PSIP1 PSMC2 PSMD14 PSMD2 PSME4 PSRC1 PTDSS1 PTGDR PTGER3 PTGER4 PTGIS PTH2R PTHLH PTK2 PTMA PTPN13 PTPRE PTPRH PTPRN2 PTPRZ1 PTTG1 PTX3 PUF60 PUS1 PUS7 PWWP2B PWWP3B PXDN PYCR3 PYGL QKI QTRT2 RAB10 RAB11FIP3 RAB22A RAB27B RAB29 RAB31 RAB33A RAB38 RAB39B RAB3D RAB3IP RAB40C RAB7B RAB8B RABEP1 RACGAP1 RAD21 RAD51 RAD51AP1 RAD54B RAD54L RADX RAF1 RALA RALGAPA2 RALGAPB RALY RAP1GAP RARRES1 RARRES2 RASGEF1A RASSF10 RASSF3 RB1CC1 RBCK1 RBFOX2 RBL1 RBM12B RBM33 RBM38 RBM43 RBM5 RBM6 RBMS3 RBP7 RBPMS2 RCAN3 RCC1 RCC2 RCHY1 RCN2 RECK REEP1 REST RETREG1 RETREG2 RFC3 RFC4 RFK RFXANK RGCC RGS1 RGS22 RGS4 RGS5 RHNO1 RHOBTB1 RHOJ RIC1 RIF1 RIPK4 RIPOR2 RIPOR3 RMI1 RMI2 RMND5A RNASE4 RNASEH1 RNASEH2A RNASEL RND3 RNF128 RNF139 RNF182 RNFT2 ROBO4 RORB RORC RPAP3 RPE RPIA RPL36A RPL39L RPL8 RPP40 RPRM RRAS RRM2 RTKN RTKN2 RTN1 RUBCNL RUFY2 RUFY3 RUNDC3B RUNX1T1 RUNX3 RUVBL1 RUVBL2 RYR2 S100A10 S100A13 S100A2 S100PBP SAC3D1 SACK1D SACK1H SAPCD2 SASS6 SAT2 SATB1 SBF2 SBK1 SBSPON SCAF4 SCARA3 SCARB2 SCD SCGB2A1 SCIN SCN3B SCN7A SCRIB SCTR SDC1 SDC2 SDHAF3 SDK2 SEC24C SEC63 SECISBP2 SEL1L2 SELENOI SELENOP SELL SEMA3C SEMA3F SEMA5A SEMA6A SENP5 SERBP1 SERPINB13 SERPINB6 SERPINB9 SERTM1 SESN1 SETDB2 SF1 SFMBT1 SFN SFPQ SFRP1 SFXN1 SGCG SH2D3A SH3RF2 SHC2 SHCBP1 SHE SHFL SHISA3 SIGLEC11 SIGLEC16 SIK3 SINHCAF SIRPA SIX4 SKA2 SKA3 SKAP1 SKIL SKP2 SLC16A10 SLC16A7 SLC23A2 SLC25A10 SLC25A16 SLC25A27 SLC25A32 SLC25A33 SLC25A37 SLC26A2 SLC26A7 SLC29A2 SLC2A1 SLC2A5 SLC30A4 SLC31A2 SLC33A2 SLC34A2 SLC35A2 SLC35E1 SLC35F2 SLC35G2 SLC38A1 SLC39A4 SLC39A7 SLC39A8 SLC41A2 SLC44A1 SLC46A3 SLC4A11 SLC4A4 SLC52A2 SLC5A1 SLC5A3 SLC5A6 SLC60A1 SLC6A8 SLC7A1 SLC7A5 SLC7A7 SLC7A8 SLC9A9 SLC9D1 SLF2 SLIT2 SMAD1 SMAD6 SMAD9 SMARCA2 SMARCC1 SMC2 SMC4 SMC6 SMIM14 SMIM22 SMKR1 SMPD3 SMPDL3B SMTNL2 SNAI2 SNAP23 SNCA SNCAIP SNRPA1 SNRPB SNRPG SNTB1 SNX1 SNX21 SOBP SOCS2 SORBS2 SORD SORL1 SORT1 SOX17 SOX5 SOX6 SOX9 SP100 SP3 SPAG1 SPARCL1 SPART SPATA17 SPATA7 SPATC1L SPATS2L SPC24 SPC25 SPDL1 SPIN4 SPINT2 SPOCK1 SPOCK3 SPON1 SPP1 SPRR2B SPTAN1 SRD5A1 SRD5A3 SRGAP2 SRPK1 SS18L1 SSB SSTR1 ST13 ST14 ST3GAL5 ST3GAL6 ST6GAL1 ST6GALNAC1 ST6GALNAC2 ST8SIA2 STAG1 STAMBPL1 STAR STARD7 STC2 STIL STIM2 STK26 STK31 STON2 STRAP STRBP STX11 STX2 SUB1 SULF2 SUMO1 SUV39H2 SVEP1 SYNCRIP SYNE1 SYNE2 SYNE4 SYNGR1 SYNGR2 SYNM SYNPO2 SYT1 SYT11 SYT13 SYT4 SYTL1 SYTL3 SYTL4 TACC1 TACC3 TACSTD2 TAF11 TAF15 TAF2 TAF4B TAFA5 TAGLN2 TASOR TASOR2 TATDN1 TBC1D15 TBC1D2B TBC1D31 TBC1D4 TBC1D7 TBC1D9 TBCC TBCCD1 TBL1XR1 TBX3 TCAIM TCEAL2 TCEAL3 TCEAL7 TCERG1L TCF21 TCIM TCP11L2 TDRD3 TDRP TEAD4 TEF TEFM TEK TENT2 TENT5A TES TESMIN TET1 TFAM TFAP2C TFPI TGFB2 TGFBR1 THAP6 THBD THEM6 THSD4 TIGD1 TIMELESS TIMM8B TIMP1 TIPE1 TJP2 TK1 TLCD1 TLCD5 TLE2 TLE4 TLL1 TM9SF3 TMA7 TMC4 TMCC1 TMED10 TMEM125 TMEM129 TMEM131L TMEM139 TMEM150C TMEM176A TMEM176B TMEM177 TMEM185B TMEM200A TMEM200B TMEM220 TMEM237 TMEM255A TMEM267 TMEM37 TMEM43 TMEM45B TMEM65 TMEM68 TMEM8B TMEM98 TMOD2 TMPO TMT1A TMTC1 TMX4 TNFAIP2 TNFSF13B TNFSF14 TNNI3 TNNT1 TNPO1 TOP1MT TOP2A TOPBP1 TPBG TPD52 TPD52L1 TPI1 TPM3 TPM4 TPP1 TPRKB TPX2 TRA2A TRAF4 TRAP1 TRAPPC10 TRIB1 TRIM24 TRIM29 TRIM59 TRIM6 TRIM68 TRIP13 TRPA1 TRPM3 TSC1 TSC22D1 TSHZ3 TSPAN12 TSPAN15 TSPAN4 TSPAN5 TSPAN8 TSPYL1 TSR1 TTBK2 TTC12 TTC22 TTC32 TTC39A TTF2 TTK TUBA1B TUBA1C TUBA4A TUBB TUBB3 TUBB4B TVP23A TXNIP TXNL1 TYMS TYW2 U2AF1 U2SURP UBE2C UBE2D3 UBE2T UBE3A UBFD1 UBQLN1 UCHL5 UCP2 UFSP2 UGP2 UGT2B28 UGT8 UHRF1 ULK2 UMAD1 UMPS UNC5A UNG UPK3B UQCC3 UQCC6 USP18 USP47 UTP23 VANGL1 VAPA VARS1 VDR VEGFA VGLL1 VGLL3 VIM VLDLR VOPP1 VPS13C VRK1 VSIR VSTM4 VWA1 VWF WASF3 WBP11 WDFY3 WDHD1 WDR1 WDR12 WDR17 WDR3 WDR43 WDR45B WDR6 WDR76 WFDC2 WIPF3 WNT16 WNT2B WNT4 WNT5A WSB1 XK XPOT XPR1 YEATS2 YEATS4 YES1 YIPF4 YPEL2 YPEL4 YRDC YWHAZ YY1 ZBED11 ZBTB10 ZBTB16 ZBTB20 ZBTB42 ZC3H15 ZC3H8 ZCCHC12 ZCCHC24 ZCCHC7 ZDHHC13 ZDHHC23 ZEB1 ZEB2 ZFAND6 ZFYVE16 ZHX1-C8orf76 ZMAT3 ZMYND19 ZNF138 ZNF165 ZNF211 ZNF226 ZNF25 ZNF280C ZNF367 ZNF385B ZNF451 ZNF48 ZNF492 ZNF516 ZNF540 ZNF592 ZNF623 ZNF641 ZNF644 ZNF664 ZNF671 ZNF696 ZNF738 ZNF92 ZSCAN16 ZWILCH ZWINT
